Gene lists read by software from the paper's tables and supplementary files (Rummagene). Names were converted to human gene symbols, whatever the organism studied; row order is not kept.

Genes (10): ANLN, CEP55, ESR1, FOXA1, FOXC1, GPR160, MELK, MIA, NDC80, TMEM45B
Column: BMRI2013-248648.nxml--Basal-like
Caption: fit, with the most relevant genes associated with the subtype enrolled as predictive variables. **Table 6**  Compositions and weight vectors of five PLS-regressions for each molecular subtypeCCNB1CDC6KRT14KRT17KRT5MLPHMMP11RRM2TYMSUBE2T

Genes (10): ACTR3B, BAG1, BLVRA, CCNE1, CDC20, ERBB2, FGFR4, GRB7, MYC, SFRP1
Column: BMRI2013-248648.nxml--Luminal-A

Genes (10): BIRC5, CENPF, EXO1, MAPT, MYBL2, NAT1, NUF2, PTTG1, SLC39A6, UBE2C
Column: BMRI2013-248648.nxml--Normal_breast-like

Genes (9): BCL2, CDH3, CXXC5, EGFR, KIF2C, MDM2, MKI67, ORC6, PHGDH
Column: BMRI2013-248648.nxml--Unnamed_6

Genes (10): CCNB1, CDC6, KRT14, KRT17, KRT5, MLPH, MMP11, RRM2, TYMS, UBE2T
Column: BMRI2013-248648.nxml--Unnamed_8

Paper: PMC3893734
